Paper: PMC8070155
Source: Rummagene, which extracts columns of genes from supplementary tables. Genes are given as human symbols even where the study used another organism, and not in the table's order.

Column: cells-10-00883.nxml--Zebrafish
Caption: is also supported by the fact that PYGM protein partners have their zebrafish orthologs (**Table 1**)  Zebrafish (Danio rerio) orthologs of some human protein partners of muscle glycogen phosphorylase (PYGM)HumanProteinAGLUGP2PHK(PHKG1)PPP1R3APPP1R3BALDH18A1FLRT1CALM1CALM2CALM3RCVRNRIPK1RAC1
Genes (13): AGL, ALDH18A1, CALM1, CALM2, CALM3, FLRT1, PHKA2, PPP1R3A, PPP1R3B, RAC1, RCVRN, RIPK1, UGP2
